Gene lists read by software from the paper's tables and supplementary files (Rummagene). Names were converted to human gene symbols, whatever the organism studied; row order is not kept.

Genes (9): AP4S1, NT5C1A, KCNJ2, TIRAP, LRRC2, FZD7, NARF, MUSK, SNAPC1
Column: CMJ-130-1570.nxml--Genes
Caption: 0.05. The top ten upregulated and downregulated mRNAs were listed in Tables 3 and **4**  Top ten downregulated long noncoding RNAs in WT and HIF-1α-KO miceNARFAP4S1NT5C1AKCNJ2MUSKSNAPC1LRRC2TIRAPAMYLFZD7

Paper: PMC5494921
